Gene lists read by software from the paper's tables and supplementary files (Rummagene). Names were converted to human gene symbols, whatever the organism studied; row order is not kept.

Genes (356): ABCB1, ABCC1, ABCG2, ABL1, ACHE, ADAM17, ADORA1, ADORA2A, ADORA2B, ADORA3, ADRA1A, ADRA1B, ADRA1D, ADRA2A, ADRA2B, ADRA2C, ADRB1, ADRB2, AHR, AKR1A1, AKR1B1, AKR1B10, AKR1C1, AKR1C2, AKR1C3, AKR1C4, AKT1, ALDH1A1, ALDH2, ALDH3A1, ALK, ALOX12, ALOX15, ALOX5, ALPL, AMY1A, ANPEP, APEX1, APH1A, APH1B, APP, AR, ARG1, ATM, AURKA, AURKB, AVPR2, AXL, BACE1, BCHE, BRAF, BRD2, BRD3, BRD4, BRS3, CA1, CA12, CA13, CA14, CA2, CA3, CA4, CA5A, CA5B, CA6, CA7, CA9, CALM1, CAMK2B, CASP3, CASP7, CASR, CBR1, CCNB1, CCNB2, CCNB3, CCNE1, CCNE2, CCR1, CCR9, CD38, CDC25A, CDC25B, CDC25C, CDK1, CDK2, CDK4, CDK5, CDK5R1, CDK6, CES1, CES2, CFTR, CHEK1, CHRM1, CHRM2, CHRM3, CHRM4, CHRM5, CHRNA4, CHRNB2, CNR1, CNR2, CSF1R, CSNK1G1, CSNK2A1, CTSC, CTSK, CTSL, CTSS, CXCR1, CYP17A1, CYP19A1, CYP1A1, CYP1A2, CYP1B1, CYP24A1, CYP27A1, CYP2D6, DAPK1, DNMT3A, DRD1, DRD2, DRD3, DRD4, DRD5, DUSP1, DUSP3, EED, EGFR, EGLN1, ELANE, ELAVL1, ENPP2, EPHX2, ERBB2, ERN1, ESR1, ESR2, ESRRA, EZH2, F13A1, F2, F3, FAAH, FAP, FCER2, FLT3, FLT4, FYN, GABRA1, GABRA2, GABRA3, GABRA5, GABRB2, GABRB3, GABRG2, GCGR, GCK, GLO1, GPBAR1, GPR35, GRK6, GRM5, GSK3A, GSK3B, HCRTR1, HCRTR2, HDAC2, HDAC7, HDAC8, HMGCR, HNF4A, HPGDS, HRH2, HRH3, HSD11B1, HSD17B1, HSD17B2, HSP90AA1, HSP90AB1, HSP90B1, HTR1A, HTR1B, HTR1D, HTR2A, HTR2B, HTR2C, HTR3A, HTR5A, HTR6, HTR7, ICAM1, IDO1, IGF1R, IKBKB, ILK, INSR, JAK2, KAT2B, KCNA3, KCNA5, KCNH2, KDM4C, KDM4E, KDR, KIF11, KIT, LCK, LDLR, LIMK1, LIPE, LNPEP, LRRK2, MALT1, MAOA, MAOB, MAP2K1, MAP3K8, MAPK1, MAPK10, MAPK3, MAPK8, MAPKAPK2, MAPT, MC4R, MCL1, MET, METAP2, MGLL, MMP1, MMP12, MMP13, MMP14, MMP2, MMP3, MMP7, MMP8, MMP9, MPG, MPI, MPO, MTNR1A, MTNR1B, MTOR, MYLK, NAAA, NAE1, NCSTN, NEK2, NEK6, NOS2, NOX4, NPY5R, NR1H2, NR1H3, NR3C1, NR3C2, NR4A1, NTRK2, NUAK1, ODC1, OPRD1, OPRK1, OPRM1, P2RX7, PAK4, PARP1, PARP2, PBRM1, PDE10A, PDE4B, PDE5A, PDE7A, PDE8B, PDF, PDGFRA, PDGFRB, PFKFB3, PGR, PIK3CA, PIK3CB, PIK3CD, PIK3CG, PIK3R1, PIM1, PIM2, PKN1, PLA2G1B, PLA2G2A, PLA2G4A, PLA2G5, PLAA, PLAUR, PLK1, POLA1, PRKCZ, PRKDC, PSEN1, PSEN2, PSENEN, PTGES, PTGS1, PTGS2, PTK2, PTPN1, PTPN11, PTPN22, PTPN6, PTPRC, PTPRCAP, PTPRF, PTPRS, PYGL, QRFPR, RAF1, RBBP4, RBBP7, RET, RORC, SAE1, SCN9A, SELE, SHBG, SIGMAR1, SIRT1, SIRT2, SLC22A12, SLC6A3, SLC6A4, SMARCA4, SRC, SRD5A1, ST6GAL1, STAT3, STS, SUZ12, SYK, TACR2, TBXA2R, TDP2, TERT, TGM2, TH, TLR9, TNKS, TNKS2, TOP1, TOP2A, TRPM8, TSPO, TTR, TYK2, TYR, WEE1, XDH
Column: Table3.xlsx-SQYSF-related_targets-Targets; Table3.xlsx-SQYSF-related_targets-All_Targets

Genes (153): ABCA4, ABCB1, ABCB4, ABCG8, ADAM10, ADAM17, ADH1C, AGL, ALPL, APC, APPL1, ARCN1, ARPC1B, ATG16L1, ATP1A1, ATP2C1, BCKDHB, BMPR2, CADM3, CAPN10, CAV3, CCR5, CD36, CHCHD2, CHN2, CLCNKA, CLCNKB, COPA, CTLA4, CX3CR1, DBT, DHX16, DNAJB11, DNAJC13, DNAJC6, DSTYK, DZIP1L, ECE1, ECM1, EGFR, EIF4G1, ELOVL4, ENPP1, EPO, FARSB, FIG4, FOXD3, GARS1, GBA1, GBE1, GCK, GDNF, GIGYF2, GNB4, GPD2, GYG1, HARS1, HEXB, HFE, HGF, HLA-DPB1, HLA-DQA1, HLA-DQB1, HMGA1, HNRNPA2B1, HOXD10, HSPB1, HTRA2, HTT, IFIH1, IGF2BP2, IL10, IL1RN, IL23R, IL37, IL6, INAVA, IRF5, IRGM, IRS1, ITPR3, KALRN, KIF1B, KLF11, LMNA, LPA, MFN2, MIA3, MME, MPV17, MPZ, MTHFR, MUC1, NCF1, NCF2, NEUROD1, NOS3, NOTCH2NLC, PARK7, PAX4, PBX1, PDCD1, PDE11A, PDE8B, PGAM2, PHOX2B, PINK1, PKD2, PKHD1, PLEKHG5, POGLUT1, PON1, PON2, PPARG, PPM1K, PRKN, PROM1, PSEN2, PTPN22, RAB7A, REN, RHCE, RHD, SAG, SAR1B, SEC61A1, SEC63, SFRP4, SH3TC2, SLC17A1, SLC17A5, SLC2A2, SMAD1, SNCA, SOD2, SP110, SPINK1, SQSTM1, SUMO4, TAGAP, TBP, TBX18, TLR5, TNNI3K, TRIM2, UCHL1, VEGFA, WFS1, YARS1, YIPF5, ZAP70, ZFP57, ZNF687
Column: Table3.xlsx-DKD-related_targets-OMIM_DKD

Genes (73): ABCC8, ACE, AKT2, APPL1, AQP2, AVP, AVPR2, BLK, CAPN10, CCR5, CD151, CEL, CFHR5, COL4A1, COL4A2, CTLA4, DNAJC3, ENPP1, EPO, FOXC2, GCK, GLIS3, GPD2, HFE, HGF, HMGA1, HNF1A, HNF1B, HNF4A, IAPP, IER3IP1, IFIH1, IGF2BP2, IL1RN, IL2RA, IL6, INS, INSR, IRS1, IRS2, ITPR3, KCNJ11, KLF11, LIPC, LIPH, MAFA, MAPK8IP1, MIA3, MTNR1B, NEUROD1, PAX4, PDX1, PON1, PPARG, PTPN22, RETN, SLC2A2, SLC30A8, SLC41A1, SOD2, SPINK1, SPRY2, SUMO4, TAGAP, TBC1D4, TCF4, TCF7L2, UCP3, VEGFA, WFS1, XPNPEP3, YIPF5, ZFP57
Column: Table3.xlsx-DKD-related_targets-OMIM_DN

Genes (1360): A2M, AAAS, AARS1, ABCA1, ABCA3, ABCA4, ABCA7, ABCB1, ABCB11, ABCB4, ABCC2, ABCC6, ABCC8, ABCD1, ABCG2, ABCG5, ABCG8, ABHD5, ABL1, ACE, ACE2, ACHE, ACP1, ACP5, ACTA1, ACTA2, ACTB, ACTC1, ACTG1, ACTN4, ACVRL1, ADA, ADA2, ADAM10, ADAM17, ADAMTS13, ADAMTS9, ADCY10, ADD1, ADIPOQ, ADIPOR1, ADM, ADRB1, ADRB2, ADRB3, AFP, AGER, AGL, AGPAT2, AGT, AGTR1, AGTR2, AGXT, AHI1, AHSG, AIFM1, AIPL1, AIRE, AKR1B1, AKT1, AKT2, AKT3, ALB, ALDH2, ALDOA, ALK, ALMS1, ALOX5, ALPL, AMACR, AMBP, AMN, ANGPT1, ANGPT2, ANKS6, ANXA5, AOC3, APBB1, APC, APLN, APOA1, APOA2, APOA4, APOA5, APOB, APOC1, APOC2, APOC3, APOE, APOH, APOL1, APP, APPL1, APRT, AQP1, AQP2, AQP3, AR, ARL13B, ARL3, ARL6, ARSA, ARSB, ASAH1, ASPA, ATF6, ATG16L1, ATL1, ATM, ATP13A2, ATP1A1, ATP2A1, ATP2A2, ATP6V1B1, ATP7A, ATP7B, ATRIP, ATRX, ATXN2, ATXN3, AVP, AVPR2, AXDND1, B2M, B9D1, B9D2, BACE1, BAX, BBIP1, BBS1, BBS10, BBS12, BBS2, BBS4, BBS5, BBS7, BBS9, BCHE, BCKDHA, BCKDHB, BCL11A, BCL2, BCS1L, BDNF, BEST1, BGLAP, BICC1, BLK, BLM, BMP2, BMP4, BMP6, BMP7, BMPR2, BRAF, BRCA1, BRCA2, BRIP1, BSCL2, BSND, BTNL2, C11orf65, C12orf43, C3, C4A, C4B, C5, C9orf72, CA2, CACNA1A, CACNA1C, CACNA1F, CALCA, CAPN10, CARD11, CARD9, CASP1, CASP3, CASP8, CASP9, CASR, CAT, CAV1, CAV3, CBS, CC2D2A, CCK, CCL11, CCL2, CCL3, CCL5, CCN2, CCND1, CCR1, CCR2, CCR5, CD14, CD163, CD274, CD28, CD2AP, CD34, CD36, CD38, CD4, CD40, CD40LG, CD44, CD46, CD79A, CD8A, CDC25A, CDC42, CDH1, CDH23, CDK4, CDK5, CDKAL1, CDKN1A, CDKN1B, CDKN1C, CDKN2A, CDKN2B, CDKN3, CEL, CELA2A, CEP120, CEP164, CEP290, CERKL, CETP, CFAP418, CFB, CFH, CFHR1, CFHR3, CFI, CFTR, CHAT, CHD7, CHEK2, CHGA, CHI3L1, CHIT1, CHRNA3, CHUK, CISD2, CISH, CLCN1, CLCN5, CLCN7, CLCNKA, CLCNKB, CLDN16, CLEC16A, CLN3, CLN5, CLN6, CLU, CNDP1, CNGB3, CNR1, CNTF, COG2, COL11A1, COL17A1, COL18A1, COL1A1, COL1A2, COL2A1, COL3A1, COL4A1, COL4A2, COL4A3, COL4A4, COL4A5, COL5A1, COL7A1, COMT, COPA, COQ2, COQ8B, CORIN, COX10, CP, CPLANE1, CPT1A, CPT2, CR1, CR2, CRB1, CRB2, CREB1, CREBBP, CRH, CRP, CRX, CSF1, CSF1R, CSF2, CSF3, CSPP1, CST3, CTLA4, CTNNB1, CTNS, CTSB, CTSD, CUBN, CX3CR1, CXCL10, CXCL12, CXCL8, CXCR3, CXCR4, CYBA, CYBB, CYCS, CYP11B2, CYP17A1, CYP19A1, CYP1A1, CYP1A2, CYP1B1, CYP21A2, CYP24A1, CYP27A1, CYP27B1, CYP2C9, CYP2D6, CYP2E1, CYP2R1, CYP3A4, CYP3A5, DBNL, DCAF17, DCDC2, DCN, DCTN1, DDC, DES, DGKE, DICER1, DKK1, DKK3, DLL1, DMD, DNAH8, DNAJB11, DNAJC13, DNAJC3, DNAJC5, DNAJC6, DNASE1, DNM1L, DNM2, DNMT1, DNMT3A, DPP4, DRD2, DSG1, DSP, DSTYK, DYNC1H1, DYNC2H1, DZIP1L, ECE1, EDN1, EDN3, EDNRA, EDNRB, EGF, EGFR, EGR2, EIF2AK2, EIF2AK3, EIF2AK4, EIF2B1, EIF2B2, EIF2B4, EIF2B5, EIF4G1, ELANE, ELN, ELOVL4, ELP1, EMD, ENG, ENO2, ENO3, ENPP1, EP300, EPHX1, EPM2A, EPO, EPOR, ERAP1, ERBB2, ERBB3, ERBB4, ERCC2, ERCC4, ESR1, ESR2, ETS1, EXT2, EYA1, EYS, EZH2, F10, F11, F12, F2, F3, F5, F7, F8, F9, FABP1, FABP2, FABP4, FAM13A, FAN1, FANCA, FANCC, FANCD2, FANCI, FAS, FASLG, FAT4, FBLN5, FBN1, FBN2, FBXO7, FCGR2A, FCGR2B, FCGR3A, FCGR3B, FGA, FGB, FGD4, FGF10, FGF2, FGF20, FGF21, FGF23, FGF7, FGF8, FGFR1, FGFR2, FGFR3, FH, FIG4, FLCN, FLG, FLNA, FLNB, FLT1, FLT3, FLT4, FN1, FNDC5, FOS, FOXC1, FOXC2, FOXO1, FOXP3, FRAS1, FREM2, FTH1, FTL, FTO, FUS, FXN, FXYD2, FZD4, G6PC1, G6PC2, G6PD, GAA, GAD1, GAD2, GALC, GALNS, GANAB, GAPDH, GARS1, GATA1, GATA3, GATA4, GATA6, GATM, GBA1, GBE1, GC, GCDH, GCG, GCGR, GCK, GCKR, GDAP1, GDF15, GDF6, GDNF, GFAP, GFRA1, GGT1, GH1, GHR, GHRL, GIGYF2, GJA1, GJB1, GJB2, GJC2, GLA, GLB1, GLI2, GLI3, GLIS2, GLIS3, GLP1R, GLS, GNAS, GNB3, GNB4, GNE, GP1BA, GPC3, GPD2, GPHN, GPT, GPX1, GPX3, GREB1L, GREM1, GRIN2B, GRK1, GRN, GSK3B, GSR, GSTM1, GSTP1, GSTT1, GUCY2D, GUSB, GYG1, GYS1, GYS2, HAMP, HARS1, HAVCR1, HBA1, HBA2, HBB, HDAC4, HDAC8, HDAC9, HEXA, HEXB, HFE, HGF, HHEX, HIF1A, HJV, HK1, HLA-A, HLA-B, HLA-C, HLA-DPA1, HLA-DPB1, HLA-DQA1, HLA-DQB1, HLA-DRB1, HLA-G, HMGA1, HMGB1, HMGCR, HMOX1, HNF1A, HNF1B, HNF4A, HNRNPA1, HNRNPA2B1, HNRNPH2, HP, HPRT1, HPSE2, HRAS, HSD11B1, HSD11B2, HSD17B10, HSP90AA1, HSPA1A, HSPA4, HSPA5, HSPA8, HSPB1, HSPB8, HSPD1, HSPG2, HTR2A, HTRA1, HTT, IAPP, ICAM1, IDE, IDH1, IDUA, IER3IP1, IFIH1, IFNA1, IFNB1, IFNG, IFNGR1, IFT122, IFT140, IFT172, IFT27, IFT43, IFT54, IFT56, IFT74, IFT80, IFT88, IGF1, IGF1R, IGF2, IGF2BP2, IGF2R, IGFBP1, IGFBP2, IGFBP3, IGHMBP2, IKBKB, IKBKG, IL10, IL10RA, IL10RB, IL12A, IL12B, IL12RB1, IL13, IL15, IL17A, IL18, IL18R1, IL1A, IL1B, IL1R1, IL1RN, IL2, IL21, IL21R, IL22, IL23R, IL2RA, IL2RB, IL4, IL4R, IL5, IL6, IL6R, IL7R, IMPG2, INF2, INPP5E, INS, INS-IGF2, INSR, INVS, IQCB1, IRAK1, IRAK4, IRF5, IRS1, IRS2, ITCH, ITGA2, ITGA2B, ITGA3, ITGA8, ITGAM, ITGB1, ITGB2, ITGB3, ITPR1, ITPR3, JAG1, JAK1, JAK2, JAK3, JAZF1, JUN, JUP, KAT6B, KCNH2, KCNJ1, KCNJ10, KCNJ11, KCNJ5, KCNQ1, KDR, KIAA0586, KIF12, KIF1B, KIF5A, KIRREL1, KIT, KL, KLF11, KMT2D, KNG1, KRAS, KRT18, KRT5, KRT7, L1CAM, LAMA5, LAMB2, LAMP2, LBR, LCA5, LCAT, LCN2, LDHA, LDLR, LEP, LEPR, LGALS3, LHX1, LIFR, LIG4, LIPA, LIPC, LIPE, LITAF, LMNA, LMNB1, LMX1B, LOX, LPA, LPL, LRAT, LRBA, LRP1, LRP2, LRP5, LRP6, LRRC37A2, LRRK2, LTA, LTF, LZTFL1, MAFA, MAOB, MAP2K1, MAPK1, MAPK10, MAPK14, MAPK3, MAPK8, MAPK8IP1, MAPT, MARS1, MB, MBL2, MBTPS2, MC4R, MCOLN1, MDM2, MECP2, MED25, MEF2A, MEFV, MEN1, MERTK, MET, MFN2, MFSD8, MGAM, MGP, MICA, MIF, MITF, MKKS, MKS1, MLC1, MLH1, MLKL, MLXIPL, MME, MMP1, MMP14, MMP2, MMP3, MMP9, MORC2, MPO, MPV17, MPZ, MSH2, MSH6, MSR1, MT-ATP6, MT-ATP8, MT-CO1, MT-CO2, MT-CO3, MT-CYB, MT-ND1, MT-ND2, MT-ND3, MT-ND4, MT-ND4L, MT-ND5, MT-ND6, MTHFR, MTMR2, MTNR1B, MTOR, MTR, MTRR, MTTP, MUC1, MUC5B, MVK, MYBPC3, MYC, MYD88, MYH11, MYH7, MYH9, MYL2, MYLK, MYO1E, MYO5B, MYO7A, NAGA, NAGLU, NAMPT, NARS2, NAT2, NBN, NCF1, NCF2, NCF4, NDP, NDRG1, NDUFAF6, NDUFS2, NDUFS4, NDUFV1, NEFH, NEFL, NEK1, NEK8, NEK9, NEU1, NEUROD1, NEUROG3, NF1, NFAT5, NFE2L2, NFKB1, NFKBIA, NGF, NHERF1, NHLRC1, NKX2-1, NKX2-5, NLRP1, NLRP3, NOD2, NOS1, NOS2, NOS3, NOTCH1, NOTCH2, NOTCH3, NOX4, NPC1, NPC2, NPHP1, NPHP3, NPHP4, NPHS1, NPHS2, NPPA, NPPB, NPY, NQO1, NR1H2, NR1H3, NR1H4, NR2E3, NR3C1, NR3C2, NR4A2, NRAS, NRG1, NRIP1, NSD1, NTRK1, NTRK2, OAS1, OCRL, OFD1, OGG1, OLR1, OPA1, OPTN, OXTR, PAH, PALB2, PAPPA, PARK7, PARP1, PAX2, PAX4, PAX6, PAX8, PBRM1, PBX1, PCBD1, PCK1, PCK2, PCSK1, PCSK2, PCSK9, PDCD1, PDE11A, PDE5A, PDGFB, PDGFRA, PDGFRB, PDK3, PDX1, PECAM1, PEX1, PEX10, PEX2, PEX26, PEX6, PEX7, PF4, PFKM, PGF, PGK1, PHEX, PHKA2, PHKG2, PHOX2B, PHYH, PIK3C2A, PIK3CA, PIK3CB, PIK3CD, PIK3CG, PIK3R1, PINK1, PKD1, PKD1L1, PKD1L3, PKD2, PKD2L1, PKHD1, PKLR, PLA2G2A, PLA2G6, PLA2G7, PLA2R1, PLAGL1, PLAT, PLAU, PLD3, PLG, PLIN1, PLP1, PLTP, PMM2, PMP22, PMS2, PNKP, PNPLA2, PNPLA3, PODXL, POLD1, POLG, POLGARF, POLR1C, POLR3A, POMC, POMGNT1, PON1, PON2, PPARA, PPARD, PPARG, PPARGC1A, PPP1R3A, PPT1, PRDM8, PRF1, PRKAA1, PRKACA, PRKACB, PRKAG2, PRKAR1A, PRKCA, PRKCB, PRKCD, PRKCSH, PRKCZ, PRKD1, PRKN, PRL, PRMT7, PRNP, PROM1, PRPH2, PRPS1, PRSS1, PRTN3, PRX, PSAP, PSEN1, PSEN2, PSMB8, PSMB9, PSTPIP1, PTCH1, PTEN, PTF1A, PTGS1, PTGS2, PTH, PTH1R, PTPN1, PTPN11, PTPN2, PTPN22, PTPRC, PTPRN, PTX3, PXDN, PYGL, PYGM, RAB7A, RAC1, RAF1, RAG1, RAG2, RARB, RARRES2, RB1, RBP4, RBPJ, RBPJL, RD3, RDH12, RELA, REN, REST, RET, RETN, RFX6, RHEB, RHO, RHOA, RIPK1, RLBP1, RLIG1, RMND1, RNF213, RNLS, ROBO1, ROBO2, RPE65, RPGR, RPGRIP1, RPGRIP1L, RPL36A-HNRNPH2, RPS27A, RRM2B, RTEL1, RUNX1, RUNX2, RXRA, RYR1, RYR2, S100A8, S100A9, S100B, SAA1, SAG, SALL1, SBF1, SBF2, SCAF4, SCAPER, SCARB1, SCARB2, SCN5A, SCNN1A, SCNN1B, SCO2, SCT, SDCCAG8, SDHA, SDHB, SDHC, SDHD, SEC61A1, SEC63, SELE, SELL, SELP, SERPINA1, SERPINA3, SERPINC1, SERPINE1, SERPINF1, SERPINH1, SETBP1, SETD2, SETX, SFRP4, SFTPA1, SFTPC, SGK1, SGPL1, SH2B3, SH2D1A, SH3TC2, SHBG, SHH, SHOC2, SI, SIRT1, SIX1, SIX2, SLC11A1, SLC12A1, SLC12A3, SLC12A4, SLC13A5, SLC17A5, SLC19A2, SLC19A3, SLC22A12, SLC22A2, SLC22A4, SLC22A5, SLC25A4, SLC26A1, SLC26A4, SLC29A3, SLC2A1, SLC2A2, SLC2A3, SLC2A4, SLC2A9, SLC30A8, SLC34A1, SLC34A3, SLC37A4, SLC40A1, SLC4A1, SLC4A4, SLC5A1, SLC5A2, SLC6A19, SLC6A3, SLC6A4, SLC9A3, SLIT2, SLPI, SMAD2, SMAD3, SMAD4, SMAD6, SMARCA4, SMARCAL1, SMARCB1, SMN1, SMN2, SMO, SMPD1, SNCA, SNCAIP, SOCS1, SOCS3, SOD1, SOD2, SOD3, SORD, SORL1, SOS1, SOST, SOX10, SOX17, SOX2, SOX9, SP1, SP110, SPATA7, SPG11, SPG7, SPINK1, SPP1, SPTLC1, SQSTM1, SRC, SREBF1, SST, ST3GAL4, STAT1, STAT3, STAT4, STK11, STX1A, STX3, STXBP2, SUMO4, SURF1, SYK, SYNJ1, TAB2, TAP1, TAP2, TARDBP, TBC1D4, TBK1, TBP, TBX18, TBX4, TBX5, TCF4, TCF7L2, TCTN2, TCTN3, TERT, TET2, TF, TFAM, TFAP2A, TFCP2L1, TFG, TFR2, TFRC, TG, TGFB1, TGFB2, TGFBR1, TGFBR2, TH, THBD, THBS1, THBS2, TIMP1, TIMP2, TIMP3, TKT, TLR2, TLR3, TLR4, TLR5, TLR7, TLR9, TMEM216, TMEM231, TMEM237, TMEM67, TNF, TNFAIP3, TNFRSF11A, TNFRSF11B, TNFRSF1A, TNFRSF1B, TNFSF11, TNNI3, TNNT2, TNXB, TP53, TPMT, TPO, TPP1, TRAP1, TREM2, TREX1, TRIM28, TRIM32, TRIP11, TRMT10A, TRPC6, TRPM6, TRPS1, TRPV4, TSC1, TSC2, TSHR, TSPAN1, TTC21B, TTC8, TTN, TTR, TUG1, TULP1, TULP3, TWNK, TYMP, TYR, UBD, UCHL1, UCP1, UCP2, UCP3, UGT1A1, UMOD, USH2A, USP8, UTS2, VCAM1, VCP, VDR, VEGFA, VHL, VIM, VPS13C, VPS35, VWF, WDPCP, WDR19, WDR35, WFS1, WNK1, WNT1, WNT4, WNT5A, WNT9B, WRN, WT1, WWOX, XBP1, XDH, XIAP, XPNPEP3, YAP1, YARS1, YWHAE, ZAP70, ZDHHC24, ZEB2, ZFP57, ZFYVE26, ZIC2, ZMPSTE24, ZMYM2, ZNF423
Column: Table3.xlsx-DKD-related_targets-Genecards_DKD_-Relevance_score_20

Genes (156): ABCC8, ACE, ADIPOQ, ADRB3, AGER, AGT, AGTR1, AKR1B1, AKT1, AKT2, ALB, APOA1, APOA2, APOB, APOE, APPL1, AQP2, AVP, AVPR2, B2M, BLK, BMP6, C12orf43, CAPN10, CAT, CCL2, CCN2, CCR5, CD79A, CDKAL1, CDKN2A, CEL, COL4A1, COL4A3, COL4A4, COL4A5, CP, CRP, CST3, CTLA4, CXCL8, DPP4, EDN1, EIF2AK3, ENPP1, EPO, FOXP3, FTO, GAD1, GAD2, GCG, GCK, GHRL, GLIS3, GLP1R, GPD2, HFE, HHEX, HLA-DQA1, HLA-DQB1, HLA-DRB1, HMOX1, HNF1A, HNF1B, HNF4A, HP, IAPP, ICAM1, IER3IP1, IFIH1, IFNG, IGF1, IGF2BP2, IL10, IL18, IL1B, IL1RN, IL2RA, IL6, INS, INS-IGF2, INSR, IRS1, IRS2, ITPR3, KCNJ11, KCNQ1, KLF11, LCN2, LEP, LEPR, LIPC, LMNA, LPL, MAFB, MC4R, MME, MMP9, MT-ND1, MTHFR, MTNR1B, NAGLU, NEUROD1, NLRP3, NOS3, NPHS1, NPPA, NPPB, OAS1, PAX4, PCSK1, PDX1, PIK3R1, PLAGL1, PON1, PPARA, PPARG, PPARGC1A, PTF1A, PTPN1, PTPN22, PTPRN, RBP4, REN, RETN, RFX6, SELE, SERPINE1, SLC19A2, SLC2A1, SLC2A2, SLC2A4, SLC30A8, SLC5A2, SOCS1, SOD1, SOD2, SPINK1, STAT3, SUMO4, TCF7L2, TGFB1, TNF, TP53, TUG1, UCP2, UMOD, VCAM1, VDR, VEGFA, VWF, WFS1, WRN, WT1, XPNPEP3, ZFP57
Column: Table3.xlsx-DKD-related_targets-Genecards_DN_-Relevance_score_20

Genes (1401): A2M, AAAS, AARS1, ABCA1, ABCA3, ABCA4, ABCA7, ABCB1, ABCB11, ABCB4, ABCC2, ABCC6, ABCC8, ABCD1, ABCG2, ABCG5, ABCG8, ABHD5, ABL1, ACE, ACE2, ACHE, ACP1, ACP5, ACTA1, ACTA2, ACTB, ACTC1, ACTG1, ACTN4, ACVRL1, ADA, ADA2, ADAM10, ADAM17, ADAMTS13, ADAMTS9, ADCY10, ADD1, ADH1C, ADIPOQ, ADIPOR1, ADM, ADRB1, ADRB2, ADRB3, AFP, AGER, AGL, AGPAT2, AGT, AGTR1, AGTR2, AGXT, AHI1, AHSG, AIFM1, AIPL1, AIRE, AKR1B1, AKT1, AKT2, AKT3, ALB, ALDH2, ALDOA, ALK, ALMS1, ALOX5, ALPL, AMACR, AMBP, AMN, ANGPT1, ANGPT2, ANKS6, ANXA5, AOC3, APBB1, APC, APLN, APOA1, APOA2, APOA4, APOA5, APOB, APOC1, APOC2, APOC3, APOE, APOH, APOL1, APP, APPL1, APRT, AQP1, AQP2, AQP3, AR, ARCN1, ARL13B, ARL3, ARL6, ARPC1B, ARSA, ARSB, ASAH1, ASPA, ATF6, ATG16L1, ATL1, ATM, ATP13A2, ATP1A1, ATP2A1, ATP2A2, ATP2C1, ATP6V1B1, ATP7A, ATP7B, ATRIP, ATRX, ATXN2, ATXN3, AVP, AVPR2, AXDND1, B2M, B9D1, B9D2, BACE1, BAX, BBIP1, BBS1, BBS10, BBS12, BBS2, BBS4, BBS5, BBS7, BBS9, BCHE, BCKDHA, BCKDHB, BCL11A, BCL2, BCS1L, BDNF, BEST1, BGLAP, BICC1, BLK, BLM, BMP2, BMP4, BMP6, BMP7, BMPR2, BRAF, BRCA1, BRCA2, BRIP1, BSCL2, BSND, BTNL2, C11orf65, C12orf43, C3, C4A, C4B, C5, C9orf72, CA2, CACNA1A, CACNA1C, CACNA1F, CADM3, CALCA, CAPN10, CARD11, CARD9, CASP1, CASP3, CASP8, CASP9, CASR, CAT, CAV1, CAV3, CBS, CC2D2A, CCK, CCL11, CCL2, CCL3, CCL5, CCN2, CCND1, CCR1, CCR2, CCR5, CD14, CD151, CD163, CD274, CD28, CD2AP, CD34, CD36, CD38, CD4, CD40, CD40LG, CD44, CD46, CD79A, CD8A, CDC25A, CDC42, CDH1, CDH23, CDK4, CDK5, CDKAL1, CDKN1A, CDKN1B, CDKN1C, CDKN2A, CDKN2B, CDKN3, CEL, CELA2A, CEP120, CEP164, CEP290, CERKL, CETP, CFAP418, CFB, CFH, CFHR1, CFHR3, CFHR5, CFI, CFTR, CHAT, CHCHD2, CHD7, CHEK2, CHGA, CHI3L1, CHIT1, CHN2, CHRNA3, CHUK, CISD2, CISH, CLCN1, CLCN5, CLCN7, CLCNKA, CLCNKB, CLDN16, CLEC16A, CLN3, CLN5, CLN6, CLU, CNDP1, CNGB3, CNR1, CNTF, COG2, COL11A1, COL17A1, COL18A1, COL1A1, COL1A2, COL2A1, COL3A1, COL4A1, COL4A2, COL4A3, COL4A4, COL4A5, COL5A1, COL7A1, COMT, COPA, COQ2, COQ8B, CORIN, COX10, CP, CPLANE1, CPT1A, CPT2, CR1, CR2, CRB1, CRB2, CREB1, CREBBP, CRH, CRP, CRX, CSF1, CSF1R, CSF2, CSF3, CSPP1, CST3, CTLA4, CTNNB1, CTNS, CTSB, CTSD, CUBN, CX3CR1, CXCL10, CXCL12, CXCL8, CXCR3, CXCR4, CYBA, CYBB, CYCS, CYP11B2, CYP17A1, CYP19A1, CYP1A1, CYP1A2, CYP1B1, CYP21A2, CYP24A1, CYP27A1, CYP27B1, CYP2C9, CYP2D6, CYP2E1, CYP2R1, CYP3A4, CYP3A5, DBNL, DBT, DCAF17, DCDC2, DCN, DCTN1, DDC, DES, DGKE, DHX16, DICER1, DKK1, DKK3, DLL1, DMD, DNAH8, DNAJB11, DNAJC13, DNAJC3, DNAJC5, DNAJC6, DNASE1, DNM1L, DNM2, DNMT1, DNMT3A, DPP4, DRD2, DSG1, DSP, DSTYK, DYNC1H1, DYNC2H1, DZIP1L, ECE1, ECM1, EDN1, EDN3, EDNRA, EDNRB, EGF, EGFR, EGR2, EIF2AK2, EIF2AK3, EIF2AK4, EIF2B1, EIF2B2, EIF2B4, EIF2B5, EIF4G1, ELANE, ELN, ELOVL4, ELP1, EMD, ENG, ENO2, ENO3, ENPP1, EP300, EPHX1, EPM2A, EPO, EPOR, ERAP1, ERBB2, ERBB3, ERBB4, ERCC2, ERCC4, ESR1, ESR2, ETS1, EXT2, EYA1, EYS, EZH2, F10, F11, F12, F2, F3, F5, F7, F8, F9, FABP1, FABP2, FABP4, FAM13A, FAN1, FANCA, FANCC, FANCD2, FANCI, FARSB, FAS, FASLG, FAT4, FBLN5, FBN1, FBN2, FBXO7, FCGR2A, FCGR2B, FCGR3A, FCGR3B, FGA, FGB, FGD4, FGF10, FGF2, FGF20, FGF21, FGF23, FGF7, FGF8, FGFR1, FGFR2, FGFR3, FH, FIG4, FLCN, FLG, FLNA, FLNB, FLT1, FLT3, FLT4, FN1, FNDC5, FOS, FOXC1, FOXC2, FOXD3, FOXO1, FOXP3, FRAS1, FREM2, FTH1, FTL, FTO, FUS, FXN, FXYD2, FZD4, G6PC1, G6PC2, G6PD, GAA, GAD1, GAD2, GALC, GALNS, GANAB, GAPDH, GARS1, GATA1, GATA3, GATA4, GATA6, GATM, GBA1, GBE1, GC, GCDH, GCG, GCGR, GCK, GCKR, GDAP1, GDF15, GDF6, GDNF, GFAP, GFRA1, GGT1, GH1, GHR, GHRL, GIGYF2, GJA1, GJB1, GJB2, GJC2, GLA, GLB1, GLI2, GLI3, GLIS2, GLIS3, GLP1R, GLS, GNAS, GNB3, GNB4, GNE, GP1BA, GPC3, GPD2, GPHN, GPT, GPX1, GPX3, GREB1L, GREM1, GRIN2B, GRK1, GRN, GSK3B, GSR, GSTM1, GSTP1, GSTT1, GUCY2D, GUSB, GYG1, GYS1, GYS2, HAMP, HARS1, HAVCR1, HBA1, HBA2, HBB, HDAC4, HDAC8, HDAC9, HEXA, HEXB, HFE, HGF, HHEX, HIF1A, HJV, HK1, HLA-A, HLA-B, HLA-C, HLA-DPA1, HLA-DPB1, HLA-DQA1, HLA-DQB1, HLA-DRB1, HLA-G, HMGA1, HMGB1, HMGCR, HMOX1, HNF1A, HNF1B, HNF4A, HNRNPA1, HNRNPA2B1, HNRNPH2, HOXD10, HP, HPRT1, HPSE2, HRAS, HSD11B1, HSD11B2, HSD17B10, HSP90AA1, HSPA1A, HSPA4, HSPA5, HSPA8, HSPB1, HSPB8, HSPD1, HSPG2, HTR2A, HTRA1, HTRA2, HTT, IAPP, ICAM1, IDE, IDH1, IDUA, IER3IP1, IFIH1, IFNA1, IFNB1, IFNG, IFNGR1, IFT122, IFT140, IFT172, IFT27, IFT43, IFT54, IFT56, IFT74, IFT80, IFT88, IGF1, IGF1R, IGF2, IGF2BP2, IGF2R, IGFBP1, IGFBP2, IGFBP3, IGHMBP2, IKBKB, IKBKG, IL10, IL10RA, IL10RB, IL12A, IL12B, IL12RB1, IL13, IL15, IL17A, IL18, IL18R1, IL1A, IL1B, IL1R1, IL1RN, IL2, IL21, IL21R, IL22, IL23R, IL2RA, IL2RB, IL37, IL4, IL4R, IL5, IL6, IL6R, IL7R, IMPG2, INAVA, INF2, INPP5E, INS, INS-IGF2, INSR, INVS, IQCB1, IRAK1, IRAK4, IRF5, IRGM, IRS1, IRS2, ITCH, ITGA2, ITGA2B, ITGA3, ITGA8, ITGAM, ITGB1, ITGB2, ITGB3, ITPR1, ITPR3, JAG1, JAK1, JAK2, JAK3, JAZF1, JUN, JUP, KALRN, KAT6B, KCNH2, KCNJ1, KCNJ10, KCNJ11, KCNJ5, KCNQ1, KDR, KIAA0586, KIF12, KIF1B, KIF5A, KIRREL1, KIT, KL, KLF11, KMT2D, KNG1, KRAS, KRT18, KRT5, KRT7, L1CAM, LAMA5, LAMB2, LAMP2, LBR, LCA5, LCAT, LCN2, LDHA, LDLR, LEP, LEPR, LGALS3, LHX1, LIFR, LIG4, LIPA, LIPC, LIPE, LIPH, LITAF, LMNA, LMNB1, LMX1B, LOX, LPA, LPL, LRAT, LRBA, LRP1, LRP2, LRP5, LRP6, LRRC37A2, LRRK2, LTA, LTF, LZTFL1, MAFA, MAFB, MAOB, MAP2K1, MAPK1, MAPK10, MAPK14, MAPK3, MAPK8, MAPK8IP1, MAPT, MARS1, MB, MBL2, MBTPS2, MC4R, MCOLN1, MDM2, MECP2, MED25, MEF2A, MEFV, MEN1, MERTK, MET, MFN2, MFSD8, MGAM, MGP, MIA3, MICA, MIF, MITF, MKKS, MKS1, MLC1, MLH1, MLKL, MLXIPL, MME, MMP1, MMP14, MMP2, MMP3, MMP9, MORC2, MPO, MPV17, MPZ, MSH2, MSH6, MSR1, MT-ATP6, MT-ATP8, MT-CO1, MT-CO2, MT-CO3, MT-CYB, MT-ND1, MT-ND2, MT-ND3, MT-ND4, MT-ND4L, MT-ND5, MT-ND6, MTHFR, MTMR2, MTNR1B, MTOR, MTR, MTRR, MTTP, MUC1, MUC5B, MVK, MYBPC3, MYC, MYD88, MYH11, MYH7, MYH9, MYL2, MYLK, MYO1E, MYO5B, MYO7A, NAGA, NAGLU, NAMPT, NARS2, NAT2, NBN, NCF1, NCF2, NCF4, NDP, NDRG1, NDUFAF6, NDUFS2, NDUFS4, NDUFV1, NEFH, NEFL, NEK1, NEK8, NEK9, NEU1, NEUROD1, NEUROG3, NF1, NFAT5, NFE2L2, NFKB1, NFKBIA, NGF, NHERF1, NHLRC1, NKX2-1, NKX2-5, NLRP1, NLRP3, NOD2, NOS1, NOS2, NOS3, NOTCH1, NOTCH2, NOTCH2NLC, NOTCH3, NOX4, NPC1, NPC2, NPHP1, NPHP3, NPHP4, NPHS1, NPHS2, NPPA, NPPB, NPY, NQO1, NR1H2, NR1H3, NR1H4, NR2E3, NR3C1, NR3C2, NR4A2, NRAS, NRG1, NRIP1, NSD1, NTRK1, NTRK2, OAS1, OCRL, OFD1, OGG1, OLR1, OPA1, OPTN, OXTR, PAH, PALB2, PAPPA, PARK7, PARP1, PAX2, PAX4, PAX6, PAX8, PBRM1, PBX1, PCBD1, PCK1, PCK2, PCSK1, PCSK2, PCSK9, PDCD1, PDE11A, PDE5A, PDE8B, PDGFB, PDGFRA, PDGFRB, PDK3, PDX1, PECAM1, PEX1, PEX10, PEX2, PEX26, PEX6, PEX7, PF4, PFKM, PGAM2, PGF, PGK1, PHEX, PHKA2, PHKG2, PHOX2B, PHYH, PIK3C2A, PIK3CA, PIK3CB, PIK3CD, PIK3CG, PIK3R1, PINK1, PKD1, PKD1L1, PKD1L3, PKD2, PKD2L1, PKHD1, PKLR, PLA2G2A, PLA2G6, PLA2G7, PLA2R1, PLAGL1, PLAT, PLAU, PLD3, PLEKHG5, PLG, PLIN1, PLP1, PLTP, PMM2, PMP22, PMS2, PNKP, PNPLA2, PNPLA3, PODXL, POGLUT1, POLD1, POLG, POLGARF, POLR1C, POLR3A, POMC, POMGNT1, PON1, PON2, PPARA, PPARD, PPARG, PPARGC1A, PPM1K, PPP1R3A, PPT1, PRDM8, PRF1, PRKAA1, PRKACA, PRKACB, PRKAG2, PRKAR1A, PRKCA, PRKCB, PRKCD, PRKCSH, PRKCZ, PRKD1, PRKN, PRL, PRMT7, PRNP, PROM1, PRPH2, PRPS1, PRSS1, PRTN3, PRX, PSAP, PSEN1, PSEN2, PSMB8, PSMB9, PSTPIP1, PTCH1, PTEN, PTF1A, PTGS1, PTGS2, PTH, PTH1R, PTPN1, PTPN11, PTPN2, PTPN22, PTPRC, PTPRN, PTX3, PXDN, PYGL, PYGM, RAB7A, RAC1, RAF1, RAG1, RAG2, RARB, RARRES2, RB1, RBP4, RBPJ, RBPJL, RD3, RDH12, RELA, REN, REST, RET, RETN, RFX6, RHCE, RHD, RHEB, RHO, RHOA, RIPK1, RLBP1, RLIG1, RMND1, RNF213, RNLS, ROBO1, ROBO2, RPE65, RPGR, RPGRIP1, RPGRIP1L, RPL36A-HNRNPH2, RPS27A, RRM2B, RTEL1, RUNX1, RUNX2, RXRA, RYR1, RYR2, S100A8, S100A9, S100B, SAA1, SAG, SALL1, SAR1B, SBF1, SBF2, SCAF4, SCAPER, SCARB1, SCARB2, SCN5A, SCNN1A, SCNN1B, SCO2, SCT, SDCCAG8, SDHA, SDHB, SDHC, SDHD, SEC61A1, SEC63, SELE, SELL, SELP, SERPINA1, SERPINA3, SERPINC1, SERPINE1, SERPINF1, SERPINH1, SETBP1, SETD2, SETX, SFRP4, SFTPA1, SFTPC, SGK1, SGPL1, SH2B3, SH2D1A, SH3TC2, SHBG, SHH, SHOC2, SI, SIRT1, SIX1, SIX2, SLC11A1, SLC12A1, SLC12A3, SLC12A4, SLC13A5, SLC17A1, SLC17A5, SLC19A2, SLC19A3, SLC22A12, SLC22A2, SLC22A4, SLC22A5, SLC25A4, SLC26A1, SLC26A4, SLC29A3, SLC2A1, SLC2A2, SLC2A3, SLC2A4, SLC2A9, SLC30A8, SLC34A1, SLC34A3, SLC37A4, SLC40A1, SLC41A1, SLC4A1, SLC4A4, SLC5A1, SLC5A2, SLC6A19, SLC6A3, SLC6A4, SLC9A3, SLIT2, SLPI, SMAD1, SMAD2, SMAD3, SMAD4, SMAD6, SMARCA4, SMARCAL1, SMARCB1, SMN1, SMN2, SMO, SMPD1, SNCA, SNCAIP, SOCS1, SOCS3, SOD1, SOD2, SOD3, SORD, SORL1, SOS1, SOST, SOX10, SOX17, SOX2, SOX9, SP1, SP110, SPATA7, SPG11, SPG7, SPINK1, SPP1, SPRY2, SPTLC1, SQSTM1, SRC, SREBF1, SST, ST3GAL4, STAT1, STAT3, STAT4, STK11, STX1A, STX3, STXBP2, SUMO4, SURF1, SYK, SYNJ1, TAB2, TAGAP, TAP1, TAP2, TARDBP, TBC1D4, TBK1, TBP, TBX18, TBX4, TBX5, TCF4, TCF7L2, TCTN2, TCTN3, TERT, TET2, TF, TFAM, TFAP2A, TFCP2L1, TFG, TFR2, TFRC, TG, TGFB1, TGFB2, TGFBR1, TGFBR2, TH, THBD, THBS1, THBS2, TIMP1, TIMP2, TIMP3, TKT, TLR2, TLR3, TLR4, TLR5, TLR7, TLR9, TMEM216, TMEM231, TMEM237, TMEM67, TNF, TNFAIP3, TNFRSF11A, TNFRSF11B, TNFRSF1A, TNFRSF1B, TNFSF11, TNNI3, TNNI3K, TNNT2, TNXB, TP53, TPMT, TPO, TPP1, TRAP1, TREM2, TREX1, TRIM2, TRIM28, TRIM32, TRIP11, TRMT10A, TRPC6, TRPM6, TRPS1, TRPV4, TSC1, TSC2, TSHR, TSPAN1, TTC21B, TTC8, TTN, TTR, TUG1, TULP1, TULP3, TWNK, TYMP, TYR, UBD, UCHL1, UCP1, UCP2, UCP3, UGT1A1, UMOD, USH2A, USP8, UTS2, VCAM1, VCP, VDR, VEGFA, VHL, VIM, VPS13C, VPS35, VWF, WDPCP, WDR19, WDR35, WFS1, WNK1, WNT1, WNT4, WNT5A, WNT9B, WRN, WT1, WWOX, XBP1, XDH, XIAP, XPNPEP3, YAP1, YARS1, YIPF5, YWHAE, ZAP70, ZDHHC24, ZEB2, ZFP57, ZFYVE26, ZIC2, ZMPSTE24, ZMYM2, ZNF423, ZNF687
Column: Table3.xlsx-DKD-related_targets-All_Targets_of_disease

Paper: PMC12075247
